Gene lists read by software from the paper's tables and supplementary files (Rummagene). Names were converted to human gene symbols, whatever the organism studied; row order is not kept.

Genes (11): AGAP1 ARHGEF11 ETV6 FGFR1 FGFR3 GOLGA4 KCTD16 KIF5B QKI SPECC1L ZMIZ1
Column: 401_2022_2492_MOESM2_ESM.xlsx-Table_S1_overview-gene1
Caption: Supplementary file2 (XLSX 15 KB)

Genes (8): MET NTRK1 NTRK2 NTRK3 RAF1 RET TACC1 TACC3
Column: 401_2022_2492_MOESM2_ESM.xlsx-Table_S1_overview-gene2
Caption: Supplementary file2 (XLSX 15 KB)

Paper: PMC9547789
